Gene lists read by software from the paper's tables and supplementary files (Rummagene). Names were converted to human gene symbols, whatever the organism studied; row order is not kept.

Genes (5): CD44, CX3CL1, VEGFA, IL6, EGFR
Column: v1.xml-Table_1-Substrate

Paper: PMC11260190
